Paper: PMC5793127
Gene lists read by software from the paper's tables and supplementary files (Rummagene). Names were converted to human gene symbols, whatever the organism studied; row order is not kept.

Column: toxins-10-00040.nxml--Target
Caption: sets for each gene of interest were designed against RefSeq data obtained from NCBI (**Table 6**)  Target, source and primer-specific information for qPCR analysis in piglet gut tissueActin BALOX5ALOX5APB2MICLDN1CLDN2CLDN3CLDN4CLDN6CLDN7CLDN8CLDN10CLDN14CLDN23IL1bIL6IL8IL10LTA4HLTC4SOCCLNTLR2TLR4TNFaZO1GAPDHHPRTRPL19SDHA
Genes (23): ALOX5, ALOX5AP, CLDN1, CLDN10, CLDN14, CLDN2, CLDN23, CLDN3, CLDN4, CLDN6, CLDN7, CLDN8, CXCL8, GAPDH, HPRT1, IL10, IL6, LTA4H, LTC4S, RPL19, SDHA, TLR2, TLR4
